Paper: PMC8822455
Gene lists read by software from the paper's tables and supplementary files (Rummagene). Names were converted to human gene symbols, whatever the organism studied; row order is not kept.

Column: NIHMS1758273-supplement-11.xlsx-S4_Organoid-specific-Unnamed_2
Caption: amino acid metabolism (hereafter collectively referred to as “organoid-specific” gene expression) (Figure 3C, bottom; **Table S4**)
Genes (101): ALDH3A2 CLU ALDH3A1 TFRC ASNS EGR1 PRC1 SQSTM1 MUC5AC HLTF MTHFD2 CCN1 FTL ENC1 FADS1 TXNRD1 IARS1 DUSP4 BMP4 PHGDH CYB5B TESC PKM H1-0 MYC MSI2 CPVL NCOA7 STMN1 IDH1 ATF3 RPL27 AQP5 LRP5 PIGR SLC25A5 AKR1C3 RPS21 TCN1 MAP1B RNF43 GADD45A TIPARP ALDH1A1 CLDN2 FCGBP ADIRF ALDH1A3 RBP1 NUCKS1 SLC7A11 SLC20A1 PRKDC ACSL3 FASN LDHB HIF1A SLC12A2 SQLE BPIFB1 TST ODC1 FTH1 DHCR24 DHRS3 TKT RPS16 TARS1 FDFT1 RPL23 ID2 IER3 PLK2 AKR1B1 ADGRF1 CDK6 SCD PPP1R1B GPRC5C TINAGL1 CYP1B1 PHLDA1 MCM7 EREG GLS FGF19 ATP5IF1 PGD NQO1 MT-ATP8 LCN2 ERN2 EHF LDLR DHCR7 GDF15 POC1B-GALNT4 S100A4 PPP1R15A RARRES1 NIPSNAP1

Column: NIHMS1758273-supplement-11.xlsx-S4_In_vivo_malignant-specific-Unnamed_1
Caption: amino acid metabolism (hereafter collectively referred to as “organoid-specific” gene expression) (Figure 3C, bottom; **Table S4**)
Genes (133): MX1 MSLN CTSS CAPG COL6A1 AKAP12 TXNIP RNF213 CAST UACA RHOC SPINK1 AHNAK DSG2 BCAS1 KLK6 TMC5 ERBB3 HSPA1A LAMA3 MSN CXCL5 MUC1 IFITM3 EGLN3 CLDN18 APOL1 IFI16 C3 HLA-F THBS1 MUCL3 HLA-DRB1 CLDN4 FXYD3 LAMB1 ISG15 VSIG1 LAMC2 CP LDHA LAMB3 ACTG1 MMP7 TPM1 ANXA2 MT-CO3 C12orf75 B3GALT5 LMO7 HLA-DRA S100A11 S100A10 XAF1 COL17A1 NAPRT LGALS3 B2M NDRG1 CLTB SYT8 SERPINA1 TNFSF10 PLAAT4 MT-ND2 ERO1A MACC1 MUC16 VIM FLNA PMEPA1 TM4SF4 ITGA3 GBP2 ITGB4 HLA-B SDCBP2 CD55 DST RNASET2 VCAN GSN SULF2 DSP GABRP CAV1 PDZK1IP1 IGFBP3 PLAUR ITM2B MGLL AHNAK2 CTSB DCBLD2 MT-ND3 IFI27 KRT19 MXRA5 CEACAM5 HLA-DPA1 LAD1 ITGB8 HSPB1 EZR HLA-A ANKRD36C ALDOA MUC13 MT-ATP6 DUOX2 PLP2 VNN1 CYP3A5 HLA-C SYNE2 ITGB6 CDHR2 TSPAN1 PARP14 TIMP1 DDX60 CD59 TRAM1 CD74 IFIT3 MYL6 SLC44A4 IGFBP6 HLA-E ANXA4 ITGA2 IFI6 MT-ND5

Column: NIHMS1758273-supplement-13.xlsx-S6_Autocrine_factors-Unnamed_1
Caption: applied these to rescue IC and scBasal expression in ex vivo models (Figure 6B; **Table S6**)
Genes (215): PDGFC VEGFB F2 BDNF CSPG5 CXCL9 SECTM1 SCGB3A1 OSGIN2 CMTM2 NOG CCL7 CX3CL1 CCL17 REG1A GMFG EFEMP1 NGF CCL13 INHBA EREG IFNG EBI3 VSTM1 CXCL2 IL17D FGF12 CCL5 XCL2 CCL14 THNSL2 CCL18 IL36RN IL16 BMP2 IL32 GDF15 ARTN CCL4 TNFRSF11B MANF CMTM1 VEGFC CCL28 TGFA TNF MIA FAM3D HDGF AREG CMTM7 CXCL13 FGF23 IL40 BMP5 IGF1 CCL8 RABEP1 TGFB1 FAM3C CCL2 TNFSF11 CCL26 IL27 HGF IL7 ANGPTL3 NRG2 TFF1 EDN1 CCL3L1 FGF2 GDF6 INHBE WNT5A IGF2 PDGFA GDF11 LIF CXCL12 NRG4 IL1A NRG1 CXCL11 CCL15 CXCL10 CXCL6 FGF11 BTC IL18 TIMP1 FGF5 HBEGF EGF TNFSF10 INHBB MDK TNFSF14 GDNF IL15 MIF VEGFA TGFB3 CXCL1 IL1RN FGF13 WNT7A CCL16 GREM2 FASLG FGF1 IL23A JAG1 CXCL3 NRP1 CMTM8 CD320 LTA CXCL5 CDNF INHA CCL19 IL1B PGF TGFB2 CCL21 GFER TNFSF13B IL6 CTF1 CNTF MACC1 CD70 IL10 CXCL14 BMP4 CMTM3 PDGFD IL33 OSGIN1 OSM CXCL16 JAG2 VGF LTB FGF7 FLT3LG NDP GDF7 C5 TNFSF12 FGF19 TNFSF8 CRLF1 HMGB1 AIMP1 IL12A IL11 GDF9 FGF18 AGT PTN WNT2 NTF3 BMP1 OGN GMFB TNFSF4 BMP8B CCL3 BMP3 NTF4 TNFSF13 BMP7 NAMPT XCL1 AMH FGF3 THBS4 CCL23 FGF14 CCL22 TYMP KITLG GDF2 FGF9 CLEC11A CD40LG CCL24 NRG3 TNFSF9 NRTN PDGFB GREM1 CKLF NENF CCL20 CSF1 FAM3B TNFSF15 FGF20 IL24 LEFTY1 DKK1 PSPN CRIPTO IL34 SCG2 GPI RABEP2 GRN SPP1 BMP6 CLCF1 IL19

Column: NIHMS1758273-supplement-13.xlsx-S6_Paracrine_factors-Unnamed_1
Caption: applied these to rescue IC and scBasal expression in ex vivo models (Figure 6B; **Table S6**)
Genes (215): GDF11 JAG1 BMP2 CCL24 EGF PDGFD NDP CXCL14 ARTN LTB FGF11 LEFTY1 BMP5 MACC1 NRP1 OSGIN1 GREM2 CCL4L1 FGF19 VEGFC IL1A CXCL10 EFEMP1 CCL18 GDF9 ANGPTL3 GDF2 IL6 CRLF1 CXCL9 TGFA IFNG GDF15 CLCF1 CCL3L1 F2 RABEP2 REG1A WNT2 NGF CCL16 TNF IL32 EBI3 IL19 OGN CMTM2 OSGIN2 FGF12 FGF23 OSM XCL1 TNFSF8 CMTM1 CCL28 EREG CXCL11 CXCL6 TNFSF11 CX3CL1 BMP1 BDNF FGF13 AGT CD40LG CMTM3 IL26 NENF CNTF CSPG5 TGFB2 PDGFB TNFSF15 CXCL1 FGF9 INHBB CSF1 CCL22 IGF2 CD320 BMP4 PTN VEGFB TNFSF13 FAM3C FGF7 CCL5 CCL21 SECTM1 GMFB MDK CRIPTO NOG IL10 IL1RN CCL20 TFF1 CCL26 IL1B FGF20 TGFB3 CTF1 MANF FGF5 IL17D IL33 FAM3D CMTM7 VGF NRG4 TNFSF12 FAM3B TNFSF10 CCL8 FLT3LG CCL13 HDGF FGF1 CCL2 BMP7 TIMP1 CCL4 PDGFA BMP3 VSTM1 C5 XCL2 FASLG INHBE TGFB1 CDNF CCL17 NTF3 CCL19 GRN BMP8B KITLG NAMPT THBS4 WNT7A GFER PDGFC BTC SCGB3A1 IL12A FGF2 GDNF IL16 CXCL16 SCG2 CCL3 LIF CCL14 PGF CXCL13 SPP1 EDN1 TNFSF14 IL24 MIA GDF6 IL7 IL18 MIF TNFRSF11B CD70 RABEP1 IL11 WNT5A FGF14 IL27 AREG GDF7 GREM1 FGF18 HBEGF GPI CCL23 AMH CCL15 IL15 IL40 GMFG TNFSF4 BMP6 TNFSF13B IL23A CXCL2 HGF LTA IL2 IL34 TNFSF9 CXCL12 IGF1 NRG3 NTF4 NRTN TYMP VEGFA CMTM8 HMGB1 THNSL2 NRG1 JAG2 NRG2 CLEC11A PSPN CKLF INHBA CXCL3 DKK1 CXCL5 AIMP1 CCL7

Column: NIHMS1758273-supplement-9.xlsx-S2_Normal_Cell_Type_Markers-Unnamed_1
Caption: identification of malignant cells as well as 11 unique non-malignant cell types (Figures S1I-S1K; **Table S2**)
Genes (1362): IFI30 KRT18 AEBP1 GRINA PCDH17 TMED9 STOM RPLP0 FBXW7 NDN SNX22 TSPAN13 CD300LF MRC2 ERP29 ALDOB DBNL NAGK GDI2 CILK1 BLVRA ERRFI1 NEURL1B OGT MPEG1 COL5A2 DPYSL3 CD93 ECSCR PTP4A1 MAGED1 KIRREL1 NOTCH4 CLCN5 RBL2 GRB10 SHROOM3 CD79A PPP1R16B BIRC3 VCL TF CD19 RALGPS2 RNASE1 CD34 CLIC2 EZR ITGAM PCDH12 HOOK1 LARP1B TMEM59 EIF3L ICAM1 MYD88 ATF4 UGCG HAVCR2 CXCR5 VAV3 DEFB1 RAB11FIP1 FGB NNMT FILIP1L GPR183 PLA2G7 ISLR IL6ST NINJ1 ITIH3 CCDC50 KANK3 S100A16 GATM CLDN5 RAB20 PTPRG COL18A1 TMEM47 PATJ LAMC2 ARL4C AFDN CFH CD27 HDLBP CD302 NR2F2 OFD1 RARRES2 GZMB BCL6 BTAF1 NCOA7 SETBP1 VEGFA THBD SERPINA4 TGFBR2 LGALS9 ZBTB20 BICC1 BEX3 CIITA TUBB6 C1QB PROC SLC17A4 ARHGAP29 TMSB4X SLIT3 NAAA TNFSF10 INSR SIGLEC10 APP CYBRD1 SEL1L ARHGAP18 LTBP1 CYYR1 FLT3 IL2RA CYTH3 CD79B APOL1 P4HB CLNK C6 RABAC1 PAFAH2 RUFY3 CTSL JAML LMAN2 QKI ASPH GNG11 PLIN2 GZMA AP3D1 CD83 IDH3A F13A1 PEBP1 RPS12 LPCAT2 ARHGEF12 NAMPT IFNAR2 PHACTR2 FNBP1L DPYD IGSF6 TNFRSF21 DSTN COL14A1 FGFR3 FN1 LGALS3 SLC4A4 BTLA CCR4 CREG1 LHFPL2 MANEA MAP4K4 RPN1 COBL GUCY1A1 SUSD1 TRAF4 CPE FNDC3B AHR GAS6 PLS3 FKBP15 ITCH COL4A2 UGT2B15 CNDP2 ZNF366 CCDC3 YAP1 TSPAN6 MYH14 ACTA2 FTH1 GPNMB ARSD MSR1 DNAJC1 SMARCA1 NID2 EGFL7 RNF13 CSF2RA ITGAX DOCK1 MCAM CD38 SPATS2L RPL32 TJP1 LAMA4 CLEC10A KRT19 MYRF PBX1 COBLL1 CXXC5 CADM1 SERPINA11 VWA1 CPVL LGALS3BP SERP1 IL1R1 SSR3 RAP2B UGT2A3 IGFBP4 HOMER2 LPP CCR2 UNC93B1 RGS3 FGL1 PTGR1 CXCR4 GSN CP MS4A4A MGLL FNIP2 GBP5 DERL1 CRISPLD2 C5 FCRLA BLNK CAVIN1 SDC2 SLPI TSPAN7 SPIB PLBD1 TPM3 FAM114A1 CBX6 PLEK CMKLR1 SHE CRHBP ALOX5AP KIF5B LIMA1 PRELP C5AR1 GOLIM4 SULF1 FCHSD2 CCR1 PLPP3 COL6A2 PAM EMCN NTN4 DCBLD2 RPS11 OBSL1 ST6GAL1 SLC38A1 AARS1 TNFRSF4 PLOD2 RGS22 RASSF4 ODC1 ITIH5 CALHM6 ERBB3 CLN8 FXYD6 GC ZKSCAN1 CLDN3 TNS1 CTTN ENSA CCN1 CLDN10 MEF2D ENG PREB FCGR2B PABPC1 C1QTNF5 ZBTB38 DUSP1 TBXAS1 CAPG IRF7 TMSB10 CDC42BPB LGALS1 ADGRG5 TAP1 F2 TBC1D4 FBP1 STARD10 DIPK2A PTPRF CEBPD NHERF2 TAGLN2 CD74 FBN1 SOX18 MICAL2 COL27A1 SHANK3 DUSP4 RGS1 BMP2K STRBP RPS6 GPX2 SSR4 HSPA5 F8 TYMP PLK2 ADGRF5 TBC1D9 GPATCH11 OPN3 ADA2 ONECUT1 TMEM204 CD163 PDLIM1 S100A8 CA2 CAVIN2 CARD11 PALD1 SOX4 CALD1 PPP1R14B RAB29 LAMB2 LTA4H ESAM COL12A1 MMP11 PLD4 FLNB ALDH3A2 ACVRL1 STAB2 NET1 EPHA2 FCGR3A PROX1 LIMS2 CGN KCTD5 CYP3A5 SIGLEC1 GGT5 FNDC3A GPRC5B LACC1 PRXL2A MPC2 SLC44A2 MYH10 HLA-DMA RAB32 MMP14 CXADR COL3A1 CTSH TLR7 ELK3 RDX DOCK6 CCDC6 KLF4 ITGA9 MARCKSL1 ATP6V0B PDGFA SMIM14 SLC2A1 EMB DMXL2 PICALM IFI27 JAM2 SWAP70 DLC1 SLC31A2 CRIP2 SLC8A1 FBLIM1 MEF2C FKBP10 TIMP3 CDC42BPA CD151 LAMP2 CBFA2T3 OSMR SLC24A4 DYSF SVIL TENT5C RPL13A CUX1 ZDHHC17 ARRB2 NIBAN3 DNAJA1 CLIC4 BANK1 THBS2 LILRB4 VAC14 ROBO4 FTL PEA15 RTKN2 WWTR1 CNN3 APOE DCN CD69 PTPRK TM4SF4 LSR A2M JCHAIN NOS3 LRG1 FGA RXRA THY1 ADAMTS12 CR2 CIB2 S100A11 SHD RHOBTB3 PLAT EHD3 KMT2A SERPINA5 TNFRSF18 RAP1GAP PPM1K RUNX2 PLVAP CCDC80 CD3E SPCS1 ADAMTS2 ATP1B1 ARSL MACROH2A2 ACAA2 SLC7A5 AKR1A1 CSF1R PKM RAB3IP ASGR2 SLC43A2 TREM2 LIMCH1 DNASE1L3 RNF130 IDO1 PTPRB SYVN1 EPAS1 IKZF4 RASIP1 SERPINF2 ATP6V1F TCL1A ID3 IKZF2 NFE2L1 CKAP4 PRKCB SOD1 RPS23 SERPINA6 ICOS SPP1 AFAP1 ATP8B1 PAWR SLC39A6 FCRL5 CPNE5 KCTD12 TLR2 LCP1 LRRC25 CERS6 HTRA1 HSD17B2 FCMR CD52 PIK3CB TAGLN RAB31 CTSA CD37 HLA-DQA2 PPIB SMPD3 MMRN2 ABHD15 PRDM1 NPR1 SELENOM ITPRIPL2 H6PD ARGLU1 S100A10 AFF3 SORBS2 TGFBR3 CD6 BMPR2 DSP GIMAP8 PAX5 CAVIN3 GLCCI1 SLAMF7 RASGRP1 MAGI1 TGFB3 SYNPO2 CSF3R TXNDC11 MYO1B LDB2 DSG2 RHOJ NUCB2 BATF A1CF MAFB RPL18 AZGP1 CXCL8 OAZ1 JCAD TNS2 MAP1B DNAJB9 EPCAM SULF2 TFEC SOD2 CLDN1 PDK1 NAV2 H1-0 TP53INP1 CCL3 SEC61A1 PGRMC1 UBE2J1 ADAP2 CYB5R3 FGD2 ASAP1 STK17A MAPKAPK2 SMC6 RPLP2 PTBP3 SLC7A7 ASB2 ADA CGNL1 CTSC PDLIM3 PERP ALB NOSTRIN NPDC1 PSMB9 DENND2B EFEMP2 MSRB3 C1orf115 CTSK ITK KANK2 TNFAIP2 CEMIP2 SLC39A14 COL6A1 THBS1 FLRT3 GCSAM RTN4 HSPA13 ABCA1 HECW2 ELL2 DKK3 YBX3 TPD52 KIAA1217 ZFAT MAP1A GATA3 PIEZO2 PALLD PLXND1 PTPN7 DPYSL2 HLA-DQB2 PTPRM SNX3 ZNRF2 ZNF532 MLLT6 NUGGC NIBAN1 SRPRA SYK NUAK1 SYNPO LAMB3 NAV1 PCOLCE ARHGAP31 MYO6 LRP1 CAV1 FERMT2 CLU RBM47 FAP LAYN CYB5A ATP6AP2 TM4SF1 ANXA4 TCEA3 TMEM176B MIDEAS AHNAK SLC15A3 AOAH MXRA8 TSPAN18 GRN CD86 LIFR NCOA4 MS4A6A TPM1 OIT3 MS4A1 APLP2 TEAD1 FYN CLDN4 RAPGEF5 EPHB4 ALCAM SCN9A DPP4 IGLL5 LRRC32 DHTKD1 C3AR1 IL13RA1 SERPINA1 TM9SF2 ARAP3 IL6R CD14 LGMN CLEC7A HIGD1A MYDGF AKAP12 CUEDC1 RAI14 LAMB1 APOB FCGR2A ATG3 FOXO1 UCP2 CLPTM1L NDRG2 B4GALT1 GPX8 NRP2 YWHAH MPP1 EPB41L3 FGFR2 C1orf54 SGK1 CALCRL GRSF1 RPS5 CSRP1 VEGFB FXYD2 DSE CAMK2D RNASE6 DERL3 TRAM2 SLC12A3 IL1B KRT8 COL1A1 ATP1A1 TCF4 ALDH3B1 AGT TNFRSF17 FSCN1 TSC22D1 MFGE8 C12orf75 UTRN DAPK1 FLT4 C1orf162 KCNK6 EPHB1 RUBCNL TACC1 ITM2C REPIN1 CCSER1 GJB1 HLA-DRB1 AP1B1 NRP1 LMO7 RPL31 ARHGEF17 APCS SRP14 SLC12A2 GSTP1 CD1C EHD2 CCR8 SLAMF1 MYO10 ACTB CD2AP RORA PTK7 PLAC8 MYLK PHLDB1 MAP4 HLA-DPB1 VCAN ANO1 POU2AF1 ISG20 PLPP1 CD81 FCN1 IL2RB CAMK2N1 SCRN1 SIDT1 TEK DAB2 IFNGR1 SELENOS MS4A7 TLR10 RIPOR2 OLR1 C1S SFT2D2 SH3BP5 PTK2 SDCBP HLA-DQA1 C1QC C1QA SERPINH1 SNRNP25 EIF2AK4 SRPRB CNP FAT4 VEZF1 DCDC2 RHOB CD22 ADGRG6 CBX4 IRF2BP2 SCAMP5 IL33 TIE1 STAB1 ARHGEF15 IGFBP5 ACTG1 BCL2A1 FCER2 COL5A1 CD1D HEXB ITIH2 SLCO2B1 PARK7 TJP2 SNX2 VAMP5 SEC14L1 VSTM4 CD247 ERBB2 MAOB KDM1B PACSIN1 FZD4 SH2D4A EXOC3L2 SECTM1 PDE2A ONECUT2 ACAP1 TRIB1 ORM1 P2RY14 SPECC1 PBXIP1 SEMA5A CLCN4 CNN2 TACSTD2 PDGFRB PDE1A RPL19 ZEB1 ANXA5 APLNR EHF PHLDB2 APOBR HEG1 MGP CCL5 MXRA5 TXNDC15 MAN2B1 CDH1 TPP1 ST6GALNAC4 RAB7A ITGAV BCL6B SELL CCND1 DDR2 UACA LGALS4 AFAP1L1 LAP3 COL8A1 LY86 CD28 CCDC69 LILRA4 NFAM1 IRF8 PLP2 BCL11A PMEPA1 PFKFB2 LMAN1 SASH1 LST1 CTSZ PODXL LAMP5 LAT2 TPM2 SERPINF1 USF2 NES TIMP1 SEC61B IRAG1 CCDC186 TMT1A DHRS7 RPS6KA2 CXCL6 KIAA0930 MAN1A1 SPCS3 PLXNB1 CLIC3 SLC11A1 CCDC88A MZB1 KLK10 LAMC1 FSTL1 CSF2RB NOTCH3 ASAH1 PDLIM5 ADGRA2 ANPEP MANF APOH MIF4GD SLC16A3 AKR1C1 SCIMP TMEM176A EMILIN1 SELENOP BCL11B ZAP70 TNFSF13B ACADVL LYVE1 ARAP1 CLEC14A GNG12 TKT RPN2 FCN2 CD164 RBFOX2 CD59 RACK1 ERN1 ECE1 ERLEC1 ARPC2 MEI1 LAX1 ZBTB18 XBP1 PYCARD ARID5B HLA-DOA MYCT1 ST3GAL2 POSTN S100A9 FMNL2 PLD3 ACTN1 CHDH PAK1 SPARCL1 RHOC EFNB2 ADAM19 NFIB MT-CO3 MFSD1 RPL11 SPATS2 ENAH RBP4 TRAF1 TLR4 FPR1 RPL13 PRKCH EIF4A3 GAA FILIP1 PRCP BTG1 NACA CPEB4 VSIG4 MYBL2 CLEC9A DENND5B DBN1 MET SHROOM4 HSP90B1 CNPY3 MAOA RGL2 CLEC4M ITGB1 LGALS2 FARP1 MNDA MERTK GLUL GOLM1 NID1 LTB RRBP1 CPB2 CLEC4G SDF2L1 SERINC2 WWC1 MAF XCR1 LUM FGFR1 WARS1 STMN1 VWF XPNPEP3 EGLN3 SYNGR2 EEF2 CRIM1 RPS6KA4 SSPN TMED10 CYFIP1 LYZ CYTH4 ERG HLA-DPA1 SEMA6A PRDX4 MAP3K20 PLXDC2 BLOC1S6 OGFRL1 ATP6AP1 CFP FCER1A C11orf96 CBL FCN3 BLVRB SERPINB9 TM4SF18 PXDN PHEX TRAM1 RASSF2 SEL1L3 NPC1 HBEGF RAB30 LRRK2 VTN NEXN IL3RA ELF3 YPEL5 MYOF PLEKHO1 CRELD2 TIGIT MPDZ CALU TBX2 HMOX1 AKAP1 NDST1 INPP5D NFIA F5 ALOX5 CORO1C CHPF MYL9 TMEM109 GNS PDE3A PTPRCAP EFNA1 SDC4 SPARC THEMIS2 COL6A3 FPR3 MYCL ADAMTS1 EIF2AK3 ADCY4 SHTN1 CUX2 TST PPT1 CLEC4C EDNRA TSPO SEC11C CPNE3 MLPH NAGA SPON2 PPA1 CDH5 HABP2 NPC2 FKBP11 C1R PTPRE MCM5 SEMA7A BATF3 SUN2 GOT1 SKAP2 DUSP5 IER3 CCDC198 IRF4 ENC1 PDIA6 DHCR24 SCPEP1 C3 PRSS23 PTPN14 LHFPL6 TGM2 FGD5 PDIA4 SEC62 FMOD CFI HDAC9 KCNA5 RASD1 ETFB EMILIN2 LMO2 CTLA4 RPL8 PTAFR MMP7 PON2 PTPRS IL32 FCGRT CHD9 FAABTP PRKG1 SELENOK CD3G LIPA BACE2 PLXNA4 RPS18 CFD GSTO1 DST GRK3 MGST1 ENPP1 CRP SIRPA GLIPR1 COL1A2 SAT1 CFTR LMOD1 SH3PXD2A LILRB1 LAIR1 KAT2B PKHD1 ABCC3 P2RX5 CXCL16 CD1E RELT CD36 PRRX1 HLA-DOB AMOTL1 MPRIP IGFBP7 PLPP5 LYN RGS10 DUSP6 NBL1 PALMD TFPI IL7R CYB561A3 IL2RG XPNPEP2 CYRIB HSH2D SPTBN1 EPS8 PLLP MDFIC SLC15A4 FNBP1 TIMP2 ADGRE2 INHBA TBC1D10C LAMA2 HERPUD1 BGN TEX2 PARVA AKR1C3 COTL1 GM2A HS3ST3B1 CDYL PAH CDCA7L MACROH2A1 TINAGL1 KDR COL4A1 LAD1 MYO1C JAG1 LILRB2 FOXP3 CTNND1 NOP53 TMEM205 POLB DNAJC22 UVRAG FTCD HLA-DMB DAPP1 CNOT12 SCARB2 LTBP2 SH3BP4 HCK HYOU1 GAPT MECOM RTN1 MARCKS APBB2 PIGR RGS2 SIK1 GNG7 MGAT1 BASP1 SPRED1 HPS5 LRPAP1 ALDH1A1 ANTXR2 ITGB5 WDFY4 TXN PIK3AP1 ETS2 PDCD4 NCKAP1 HSPG2 TPM4 SOX9 PPFIBP1 BAAT PILRA TSPAN33 TESC PARM1 GPX1 AIF1 ATP13A2 CTDSPL CDH6 DUSP16 CAT ASPN HLA-DRA MPST PTTG1IP PREX2 PLAUR PGD CPM ETV6 F2R CAV2 NCF2 SERPING1 PIM2 AMBP ANTXR1 FAT1 FCRL1 APOL3 CD68 RPS8 IFITM3 MTUS1 ITGA1 CDH2 KRT7 NAP1L1 ATP6V1B2 HLA-DRB5 EGFR CRYZ BKGD FGL2 LMNA EPS8L2 OR2H2 SELPLG COLGALT1 FLT1 NFIX CDH11 MMP15 FGG GGA2 HLA-DQB1 SDC1 BRI3 ID1 HYAL2 RAMP3 GNA15 FKBP2 BNIP3L ADGRL4 SLAMF8 FOS ALDH2

Column: NIHMS1758273-supplement-9.xlsx-S2_Normal_Cell_Type_Markers-Unnamed_9
Caption: identification of malignant cells as well as 11 unique non-malignant cell types (Figures S1I-S1K; **Table S2**)
Genes (1418): AKR1C3 APOH LPCAT2 CST3 LAMP5 MS4A6A SELENOP CREG1 KLF4 GBP5 ANXA2 EIF4A3 ASPN SEMA6A FCER1A UCP2 EMB NFIB NDST1 FN1 SPCS3 SIK1 CBL KRT8 TACSTD2 IL13RA1 CD34 TGFB3 PTPRB ADA2 TP53INP1 FERMT2 GPX1 TLR7 ADGRE2 CD300LF PARVA NRP1 CTSK CD22 B4GALT1 SEMA5A ACADVL CD19 CXCR4 EPHB1 CMKLR1 ZEB1 FSTL1 FGD2 LTBP1 KIAA0930 NIN MYH9 ITM2B THBS1 RNF130 CP CSRP1 VAMP8 CD4 TNFAIP3 CHDH MAOB RPN1 LILRB4 RHOBTB3 CLEC7A GSN ATP6V1F GGA2 THEMIS2 ASGR2 CALD1 ONECUT2 ALDH2 EPHA2 CYRIB SPON2 DYSF ADCY4 PABPC1 CFH NOS3 ENC1 HSD17B2 CTSL AP1B1 LAMC1 SLC4A4 CD1D SPN LAD1 MYO6 PALMD LTA4H PPT1 CCSER1 LY86 MIDEAS LGALS9 AMOTL1 ABCC3 DHRS7 TLR4 EHD3 FGB APOBR SRP14 FCER1G TBXAS1 PCOLCE PERP PRXL2A KIF5B OBSL1 ARGLU1 LHFPL6 FLNB INHBA FNDC3A STK17A MLLT6 PRKCB LST1 PSAP PREX2 RPLP0 FAM114A1 ROBO4 F2 AARS1 SDCBP DUSP6 RPL18 IDO1 ARAP3 NNMT LAMP2 ETV6 BASP1 SRPRB CSF1R AFAP1L1 TFEC RPL13 CTDSPL APLNR TBC1D10C PKM ICAM1 OSMR NUCB2 SETBP1 NPDC1 TESC HAVCR2 FPR1 TBC1D4 NOP53 CCDC50 SH3BP5 CCDC69 LIMS2 SPARCL1 S100A11 BATF3 LTBP2 MTUS1 NR2F2 COL14A1 ATP1A1 TNS2 RNF13 ALOX5AP SHD S100A16 LAMP1 CTSC USF2 SEL1L3 SLPI LAT2 RTN1 MEF2C TCF4 RAP2B ZNF532 CYBA PPIB MACROH2A1 PEA15 PGRMC1 DOCK6 LAMA2 PALD1 LGALS2 PLD3 CD79B LDB2 ADAMTS2 TM9SF2 SIDT1 TMT1A HLA-DPA1 FGG ARHGAP18 C1S C11orf96 NCOA7 ENAH PHACTR2 POLB SLC7A5 MGAT1 CAMK2D EPCAM PTPRM HLA-DMB ENSA DUSP4 HOMER2 FCRLA PLD4 MYH14 IL6ST TRAF1 JAML RNASE1 TRAM2 HPS5 FKBP11 HABP2 TBC1D9 COBLL1 CNPY3 MPEG1 CD79A SSR4 IFITM3 FKBP2 BTG1 MYO1B IGFBP4 BTG2 DPP4 SEC61B FAP PRKG1 PHLDB2 BCL11B IKZF1 CCL3 GDI2 GPATCH11 PLPP1 A2M CDH2 C5AR1 SLC2A1 BLVRB SLC38A1 PTP4A1 SMPD3 COL5A2 SCPEP1 FLT3 STAB1 LIMA1 ATP1B1 RPL32 C1QTNF5 PDIA4 PGD GATM APP MPP1 ATP6AP2 SMC6 SPCS1 SH3BP4 NFAM1 FMNL2 UGCG KRT7 TENT5C FBLIM1 SLC43A2 LMAN2 CD37 MYH10 RBFOX2 MFGE8 SKAP2 ARRB2 DST SHTN1 ENPP1 APOE FGFR3 IL1R1 GIMAP8 FNBP1L ADA MYDGF CRELD2 PTPN14 H1-0 OLR1 BLOC1S6 NAP1L1 CXCR5 MZB1 JAM2 FGL2 IL6R SOX4 FNIP2 CLIC3 SYNGR2 PDE3A ITIH3 RPL11 SNRNP25 FTCD COLGALT1 CD38 CLIC4 F5 AHR TGFBI CD164 LMAN1 ITGAL C1orf162 WDFY4 DBN1 PCDH12 DUSP16 CD3E SERP1 ISG20 PLAT ECE1 LCK ECSCR SELPLG PDGFA IFI30 GNS CDCA7L IL2RA SPRED1 CALU LGALS1 HLA-DQA2 TCL1A CKAP4 ZBTB18 PIEZO2 PPP1R14B PYCARD LAMA4 DNAJC22 CCDC80 ETS1 LSR MICAL2 LRRK2 PRDX4 EMILIN1 LACC1 NPC2 MYCT1 ITGB2 C1R RAMP3 TEK CLCN5 COL27A1 ALDH1A1 BKGD EPHB4 DDR2 HCK RPS11 BEX3 PLK2 PRDM1 SLIT3 MXRA8 PARM1 YWHAH SYVN1 SELL RAB30 FMOD ZAP70 COL6A3 HLA-DQA1 PCDH17 SVIL SRPRA LGALS4 ACTG1 ERBB2 S100A9 DENND5B IL2RG NBL1 KDM1B NID2 TPP1 FKBP10 GLIPR1 IER3 SOX18 NTN4 PDE1A POU2AF1 CTSB VAC14 FTH1 PLS3 CFD MFSD1 VCL CLEC14A FCN3 RRBP1 EEF2 THBS2 CALM1 NCOA4 CHD9 MYCL ATF4 PTPRCAP RAB3IP EDNRA ACVRL1 GSTO1 SLC15A4 CCND2 RPS5 RGS10 HDAC9 SPECC1 TPM4 CD1E CYTH4 MAFB PIGR COL6A2 PPFIBP1 SLC39A14 LIFR SAT1 FXYD6 SERPINB9 OPN3 PBXIP1 CCDC6 CNP TNFRSF18 APOL1 HLA-DOA PDLIM5 RTN4 TIMP2 NAV1 CDH6 SH3KBP1 TCEA3 RORA SLFN5 RNASE6 ITIH5 HSPA5 LAP3 TNFRSF1B MMP11 PDLIM3 RPL8 FLRT3 CAT VCAN CD69 WARS1 PROC JAG1 CA2 BCL11A DEFB1 ATP13A2 NINJ1 SYNPO PIK3AP1 SNX2 MPRIP PTBP3 VIM CD3D TSPO DUSP5 IGLL5 TRAM1 ZBTB20 SCN9A RHOC HEXB CYTH3 CCDC198 CDH5 ITM2C RPL19 CPM IGFBP7 COL12A1 PLVAP PLXDC2 ADGRA2 VEGFB IRF4 ID2 C6 XCR1 LIPA LRG1 NUGGC BATF CYBB HSH2D PDE2A ADAP2 CLDN5 ERBB3 SLC31A2 ARPC2 CLDN1 TMEM176B RTKN2 ARHGEF17 MGP CLCN4 ITGAX CAVIN2 DKK3 TPM1 CXCL16 CD247 ERG F2R C12orf75 APBB2 CD74 A1CF ST6GAL1 IQGAP2 SLAMF7 DOCK1 DENND2B ODC1 PLBD1 CAVIN1 YAP1 MAP4 MYL9 TRIB1 COL5A1 CLEC4M WWC1 RGS3 DAB2 YBX3 DNASE1L3 CCR4 RPS19 RUFY3 CYB561A3 BCL6B CSF3R COL4A2 RGS1 RARRES2 STK4 MT-CO3 CLDN10 CSF2RA CDH1 SEMA7A NES CRP NPR1 SEC62 CTSA ADGRG5 ALB ZFAT STAB2 FAT1 SERPINA5 CD68 CD302 NCOR2 FCRL5 CLNK PMEPA1 LYVE1 RAI14 MSR1 KANK3 ITIH2 SH2D4A ERN1 NAGA ELL2 SCARB2 CNN2 PRSS23 LAPTM5 CLIC2 CCL5 ANPEP PDCD4 DSTN TNFRSF21 MNDA NIBAN3 CD96 RPS23 RBP4 RGS2 GOLM1 MGST1 CPEB4 CD83 RIPOR2 BACE2 TEX2 NCKAP1 UBE2J1 IFNAR2 PAWR ARHGAP29 TNS1 CARD11 VAMP5 LRRC25 COTL1 PDLIM1 MYLK TPD52 CORO1C MACF1 CRHBP RHOB AZGP1 SLC16A3 ZBTB38 HS3ST3B1 NPC1 GNG12 TGM2 EFNB2 MPC2 IL7R SYNPO2 ACAA2 AHNAK ADGRF5 IFNGR1 RASGRP1 MARCKSL1 RUBCNL TMSB10 TLR10 PTK7 BMP2K ITK PPM1K CCR2 FGFR1 SLAMF8 ZEB2 ZNF366 IRF2BP2 VAV3 SHROOM3 INSR CD2 SLCO2B1 SLAMF1 HLA-DPB1 GNG11 PTPRE TXNDC15 C1orf115 MSRB3 FPR3 SUN2 CCDC88A CYP3A5 PTPN7 LUM PTPRC FBP1 GNAI2 HLA-DQB2 SOD2 HDLBP PLXNC1 TMSB4X BLVRA HYAL2 CIITA AKR1A1 SLC24A4 SELENOM CAMK2N1 NIBAN1 ARHGAP31 CYB5A PLA2G7 KMT2A TINAGL1 KIRREL1 FCHSD2 GNG7 CCDC3 RPS8 CEBPD CTSS ENG ANO1 COL3A1 RAB7A PAM DCN TNFSF10 KANK2 CTNND1 PLPP5 GZMA LAMB2 CD27 ERP29 RPN2 FGFR2 KCTD12 ADAMTS1 AKAP12 PATJ CD2AP FCN2 MARCKS TMEM204 MS4A1 PLAC8 ATP6V1B2 CCND1 GRB2 SASH1 SDC1 PPP1R16B PEBP1 ITCH RNASET2 MAPKAPK2 IGFBP5 PON2 TAGLN TFPI NAGK GAA ASPH GLCCI1 LILRB1 CIB2 TPM3 SEC11C CTSH KRT19 EFNA1 DNAJC1 LMOD1 IKZF2 LTB NFIX CPE TNFRSF4 FCGRT MMP14 GNA15 IGSF6 LAMB1 ARHGEF12 FXYD2 DSG2 CD6 MIF4GD PRCP ATP6V0B FTL ITGB1 NFE2L1 JCHAIN CLU FOS TIE1 OGFRL1 ERRFI1 SLC17A4 TUBB6 CAPG DBNL PSMB9 FCGR2A CD84 SOX9 CXCL8 AOAH SHANK3 SLC7A7 NFIA COL18A1 ANTXR2 HYOU1 SECTM1 PBX1 PARK7 MXRA5 SMARCA1 EGLN3 FNBP1 CLDN4 CNN3 ACTB OIT3 BTLA AGT IL33 SLC15A3 ALDH3B1 PLXND1 RPLP2 ITGB5 TMED9 LIMCH1 SLC12A3 ETS2 KCTD5 TSPAN13 EIF2AK4 GRINA MAN2B1 CLEC9A PICALM ZNRF2 CD1C MMP7 GCSAM PLXNA4 PRRX1 RAC2 FILIP1L DIAPH1 AFF3 TLR2 GC MAP1A RASSF4 ITGA1 SEC14L1 EIF3L HLA-DMA PILRA ADGRL4 HLA-DQB1 LAYN SPTBN1 PDK1 TJP1 LHFPL2 PROX1 TIMP3 RAB32 GSTP1 APOL3 P4HB SPIB CAVIN3 KCNK6 NCF2 MEF2D CDC42BPA FOXO1 HLA-DRB1 QKI BICC1 COL8A1 MEI1 IL3RA RBM47 UGT2B15 ALCAM GOLIM4 EFEMP2 FZD4 UTRN CNOT12 CPNE5 IDH3A PAX5 FARP1 IL2RB SEC61A1 TMEM176A PTPRS P2RY14 MAGED1 BNIP3L TBX2 ITGAM AFDN MYO1C FOXP3 CD81 FGD5 RXRA RASSF2 MPDZ RHOJ SCAMP5 RPS6 VEZF1 PLP2 HLA-DRA COL4A1 TMEM109 FCMR TNFSF13B LAMB3 DMXL2 BGN LARP1B IFI27 GRN PIM2 CXXC5 RPS6KA2 RUNX2 SSR3 TJP2 MPST BRI3 PTAFR UVRAG CORO1A ESAM CYB5R3 HEG1 TSPAN33 ATG3 SEL1L ALDOB CLDN3 TMEM205 PRKCH PTTG1IP FSCN1 FLT4 APLP2 AKR1C1 GM2A ICOS BCL2A1 ASAP1 SELENOK TKT EPS8 DNAJA1 GPR183 F8 MAN1A1 SRGN MGLL KRT18 EMILIN2 STK17B CFI ST3GAL2 HIGD1A C1orf54 TMEM59 NID1 LAX1 SNX22 ELK3 CD86 CYFIP2 EIF2AK3 GUCY1A1 HSPA13 PTPRG TIMP1 THY1 PAFAH2 CD63 COBL IRF8 REPIN1 STARD10 PTGR1 CALHM6 CFP LGMN PLOD2 PDIA6 H6PD FBXW7 TGFBR3 EHF TST VWF PTPRF GLUL PDGFRB NAMPT CANX COL1A1 DIPK2A PTPRK HBEGF FKBP15 IRF7 BTAF1 ACTA2 THBD DPYSL3 CTLA4 EPB41L3 INPP5D ST6GALNAC4 C1QC SLC44A2 CBFA2T3 SDC2 MBNL1 VSIG4 COL1A2 STMN1 FNDC3B TAP1 F13A1 VEGFA VTN CTSD LMO2 GRK3 ASAH1 RPS14 ORM1 SPP1 DCBLD2 MMP15 CPB2 STOM SNX3 TREM2 TMEM47 DHCR24 TM4SF1 CD151 PACSIN1 BAAT RAB20 GOT1 SMIM14 OGT HLA-DRB5 SIGLEC1 CUX2 CAV1 LRPAP1 HOOK1 TSPAN6 SHE SPARC ADAM19 CAV2 PHLDB1 PPA1 TGFBR2 ISLR NDN SERPINA1 CERS6 ETFB P2RX5 KAT2B ARAP1 LYN NEXN EGFL7 CLEC4G RALGPS2 ANXA4 ARL4C RPS18 ITGA9 RAB31 LGALS3BP MANEA SLC8A1 LMO7 DAPP1 ASB2 LMNA CCN1 PRELP FAABTP FCN1 ERLEC1 TSPAN7 RAB11FIP1 CDYL ITPRIPL2 LCP1 FBN1 GZMB DHTKD1 MS4A7 PLPP3 SULF1 RESF1 SPOCK2 NAV2 LYZ CXADR SOD1 SGK1 MYBL2 CBX4 KIAA1217 BLNK DSP LPP CPVL HLA-A TXN NACA CDC42BPB LAMC2 CD59 CADM1 DPYSL2 CXCL6 GRB10 HSPG2 TNFAIP2 SHROOM4 TRAF4 PODXL TYMP TF AEBP1 PXDN PHEX MCM5 CRYZ STRBP MAOA DUSP1 FLT1 CHPF RAB29 TAGLN2 FYN TPM2 PTK2 RPS3 TACC1 GPX8 NOSTRIN CD93 SLC12A2 TIGIT C1QA DPYD AMBP RPS6KA4 MYO10 CGN TM4SF18 MERTK HMOX1 MECOM IRAG1 NAAA MAP3K20 CLEC10A CD28 AP3D1 TEAD1 NEURL1B SPATS2L RBL2 CYFIP1 ANTXR1 C3AR1 LRRC32 CUEDC1 SCRN1 GPRC5B FCGR3A MAGI1 OFD1 RAP1GAP TNFRSF17 MAP4K4 SULF2 OAZ1 SYK SYNE2 LRP1 MLPH MMRN2 DAPK1 CYYR1 RAPGEF5 NUAK1 HSP90B1 MRC2 CALCRL PLEKHO1 PAK1 EHD2 ARSL JCAD ATP8B1 AFAP1 SIGLEC10 RPL13A IKZF4 CD163 CTSZ MCAM NHERF2 AKNA CRIM1 CNDP2 UNC93B1 ID1 CTTN ALOX5 SDF2L1 GGT5 GRSF1 ACTN1 XBP1 MAP1B BANK1 ITGAV CD14 SORBS2 EVL CD36 SFT2D2 GPX2 VWA1 ABCA1 EMCN HLA-DOB GBP2 HECW2 LILRB2 EPAS1 CSF2RB ARID5B CCR8 ACAP1 FAT4 FCRL1 RASD1 APCS ATP6AP1 IL1B NOTCH4 AIF1 MANF ID3 PFKFB2 RPS12 MYOF SDC4 PREB CLN8 NFKBIA DCDC2 SLC39A6 WWTR1 EGFR FCGR2B NET1 SERPINH1 CRIP2 KDR TSC22D1 SELENOS VSTM4 FILIP1 RGL2 PAH ONECUT1 SPATS2 PKHD1 MAF LAIR1 ARPC1B TSPAN18 RASIP1 NDRG2 CDH11 S100A10 RELT YPEL5 SERINC2 MS4A4A SWAP70 NRP2 GJB1 SIRPA C3 GPNMB LILRA4 UACA CYBRD1 NOTCH3 BIRC3 RNF213 CCR1 DNAJB9 ABHD15 APOB PIK3CB SERPING1 EPS8L2 LGALS3 DERL3 CBX6 ZKSCAN1 RPL3 CLPTM1L DSE SAMHD1 CPNE3 S100A8 SH3PXD2A ADAMTS12 CRISPLD2 PLIN2 ARHGEF15 ZDHHC17 MYRF CD3G SERPINF2 BCL6 TXNDC11 POSTN RABAC1 COL6A1 SERPINF1 PLEK SLC11A1 C1QB HERPUD1 GATA3 PLXNB1 RACK1 EXOC3L2 HTRA1 CCDC186 SERPINA4 CD52 PALLD CFTR FGL1 MYD88 SCIMP CGNL1 ALDH3A2 MDFIC BMPR2 DLC1 SERPINA6 C5 CLEC4C CUX1 FGA ELF3 TM4SF4 TYROBP UGT2A3 DERL1 GAPT EZR ARSD MET GAS6 TMED10 RDX SUSD1 CEMIP2 ADGRG6 ANXA5 PLAUR IL32

Column: NIHMS1758273-supplement-9.xlsx-S2_Mesenchymal_Signatures-Unnamed_1
Caption: identification of malignant cells as well as 11 unique non-malignant cell types (Figures S1I-S1K; **Table S2**)
Genes (87): CCDC3 CXCL12 CTSK CCBE1 COL11A1 STEAP4 DBH NR1H4 TNFRSF11B COL14A1 PLCE1 VIPR1 FAP MYLK COL8A1 SFRP2 COLEC10 NBL1 MASP1 MMP14 RBP1 DPYSL3 CSPG4 IGF2 FGFR2 MYH11 GJB2 NEURL1B TLCD4 SULF1 OLFML3 CDH11 INMT ANGPTL6 COLEC11 SYNM SPON1 SERPINF1 SEPTIN4 MMP2 AOC3 ADAMTS13 MEF2C CCDC80 LIFR PPP1R12B PDGFA GUCY1B1 CCL21 CTHRC1 PARM1 ADIRF RGS5 ITGA9 NR2F1 MFAP5 EPAS1 ALDH1A1 RCAN2 NFASC TBX2 C7 GDF2 GUCY1A1 LUM GPX3 MCAM PLAU VCAN ZEB2 FBLN1 EPS8 RELN SYTL5 ISLR GJA4 THBS2 GXYLT2 COL10A1 KLHL23 TMSB10 PRRX1 COLEC12 TINAGL1 SFRP4 RNF144A LRAT

Column: NIHMS1758273-supplement-10.xlsx-S3_IC_score_corrected_corr-Unnamed_1
Caption: either end of the basal or classical-enriched continuum within our single-cell cohort (Figure S2D; **Table S3**)
Genes (113): MASP1 RILPL2 HOOK3 KLF10 DPYSL2 MMP11 CALHM2 CACNG4 SLC60A1 NES ARHGAP18 FGF19 BIRC3 SLC14A1 JUN MAPK8IP3 FAM3C TNFAIP3 DAB2 HOXB2 TMEM139 IRS2 PLAAT4 ITGB1 BMPR2 PGGHG ST3GAL4 PRDM2 CYLD RAB21 PADI1 ALPK3 SYT1 BMP4 PPP1R15A IGFBP3 MAML2 ARHGAP4 SMG1 LOXL4 PODXL PNMA2 SERPINA1 KLK6 ECE1 COX6B2 MUC4 INPP4B ITPRID2 CXXC5 MEGF6 EEF1A2 ARHGAP45 IL23A CXCL8 KMT2C NET1 SYNE2 NFAT5 FAM167A CALCOCO1 EPHA4 CX3CL1 KRT23 RNF207 FARP1 CSGALNACT1 NUMB TUBA1A VWA5A TSHZ2 CCDC186 CCDC6 CAMK2N1 TCN1 CMYA5 ZFAND5 TIMP2 NR4A2 WFDC2 FOSB MKRN1 CDH4 PTGS2 AOPEP HDAC7 LDLRAD4 ZDHHC2 CYBRD1 MLLT6 CRISPLD2 SYCP2 ZNF292 SMIM5 IGFBP5 COL3A1 TK2 SESN3 RAB8B TNFAIP2 IL20RB ITGB8 LAMB2 BAIAP3 BACH1 SFXN3 VCAM1 AEBP1 KLF6 RERE VSTM2L RGCC CXCL14

Column: NIHMS1758273-supplement-10.xlsx-S3_sc_gene_scores_30_genes-Unnamed_1
Caption: either end of the basal or classical-enriched continuum within our single-cell cohort (Figure S2D; **Table S3**)
Genes (30): CAST CD109 FLNA CSTA KRT5 SEMA3C MTSS1 GJB5 PKP1 KRT19 EMP1 LY6D S100A2 KRT17 CAV1 PTPN13 KRT13 AQP3 SLC2A1 DHRS9 SLITRK6 SPRR1B KRT7 MT2A GAPDH AHNAK2 SACK1A COL7A1 YBX3 KRT6A

Column: NIHMS1758273-supplement-10.xlsx-S3_sc_gene_scores_30_genes-Unnamed_2
Caption: either end of the basal or classical-enriched continuum within our single-cell cohort (Figure S2D; **Table S3**)
Genes (30): SLC44A4 S100A6 TFF2 ANXA10 FAM3D SPINK1 CTSE AGR3 CEACAM5 ALDH2 CYSTM1 ONECUT2 CAPN5 TFF1 PRSS3 LGALS4 MUC13 CDH17 BCAS1 IL1R2 CLDN18 ANXA13 REG4 VSIG2 AGR2 TFF3 TSPAN8 GPX2 CEACAM6 LYZ

Column: NIHMS1758273-supplement-10.xlsx-S3_sc_gene_scores_30_genes-Unnamed_3
Caption: either end of the basal or classical-enriched continuum within our single-cell cohort (Figure S2D; **Table S3**)
Genes (28): KLF6 IGFBP3 DPYSL2 LAMB2 TNFAIP2 PGGHG KRT23 HOXB2 CX3CL1 TMEM139 ARHGAP45 TSHZ2 NFAT5 MEGF6 WFDC2 PADI1 TIMP2 CAMK2N1 BAIAP3 ALPK3 SERPINA1 VCAM1 SLC60A1 ECE1 CXCL14 SYNE2 RILPL2 INPP4B
